Paper: PMC11458708
Source: Rummagene, which extracts columns of genes from supplementary tables. Genes are given as human symbols even where the study used another organism, and not in the table's order.

Column: 10875_2024_1817_MOESM1_ESM.docx-0-Immune_Activation_Status_Panel
Genes (7): CD27, CD40, CD44, CD80, ICOS, IL7R, PDCD1LG2

Column: 10875_2024_1817_MOESM1_ESM.docx-0-Immune_Cell_Typing_Panel
Genes (5): CD14, CD163, CD34, CEACAM8, FOXP3

Column: 10875_2024_1817_MOESM1_ESM.docx-1-Antibody
Genes (8): CD163, CD274, CD4, CD68, FAP, FOXP3, MPO, SMN1
